Paper: PMC12381143 (part 2 of 3)
Gene lists read by software from the paper's tables and supplementary files (Rummagene). Names were converted to human gene symbols, whatever the organism studied; row order is not kept.

Column: 41467_2025_63119_MOESM11_ESM.xlsx-Figure_3_a-Unnamed_8
Genes (1345): MRPS31, USP15, FECH, GLRX5, ACOT11, DRG2, ACOT13, DHX29, MRPL32, SLC25A22, TMEM14A, KYAT3, MCU, TXNRD2, MRPS33, GAD1, RAB11B, ACACA, SYNE2, NDUFS3, CRLS1, SLC25A51, MRPL44, LIPT1, CREB1, PCCB, GATD3, TMEM186, MRPS35, TBC1D15, DTYMK, ENDOG, COQ6, PHB2, PSMB6, MRPL58, THOP1, CALM3, SARS2, MUL1, ACLY, PYCR2, MIEF2, CCDC51, UQCRC1, PRXL2A, SFXN3, GRPEL1, FLVCR1, SLC25A21, CLIC1, HMGCS2, LRRC59, HDHD5, LACTB2, MTG1, HEBP1, PCF11, NEU4, MAP1LC3B, MRPL49, NDUFV2, SH3GLB1, DEGS1, TSPO, ALDH1L2, XPC, NDUFS1, RPUSD3, ELAC2, TMEM126B, SLC25A4, UQCRH, CISD3, ATP5F1A, MRPL24, FOXK2, TMEM177, POLG, NDUFB4, RAI14, NDUFC2, MCAT, NR3C1, ATG13, SPTLC2, TMEM8B, TRAK1, MRPS23, AMBRA1, GFM2, ANXA1, MRPS18B, CREBZF, MLYCD, AS3MT, CAMK2A, SUCLG1, BCKDHB, MRPL57, JARID2, LIPE, YWHAZ, MRPL19, SLIRP, KGD4, NOS1AP, DNM1L, FAHD1, ATP5F1E, BCAT1, MRM2, NDUFA1, GRPEL2, ACADL, PRODH, RPUSD4, FASTKD2, BOLA1, FMC1, ADPRS, RAB40B, NDUFAF4, AK3, ACSS1, MRPS5, TIMM10B, NDUFAF7, TMEM256, CYRIB, SLC25A19, TTC5, MCL1, TMEM14C, ACOT7, PUSL1, SPHK2, OXA1L, IMMP1L, CHCHD6, HLCS, RPS3, XAF1, FYN, ATAD1, CYB5R3, ALDH4A1, FDPS, GCSH, PRKCA, SLC25A18, NGB, NRDC, XPNPEP3, NT5C, CAT, TIMM17A, PARP1, PRDX5, ILF3, CYB5R1, PCK2, FARS2, SLC30A7, SLC25A40, PRDX4, TOMM22, MRPL4, NDUFS7, STX17, OXCT1, CYP27A1, MRPL47, SLC30A6, MRPL48, NDUFA9, MRPL12, MRPS18A, OPA3, YRDC, NLRX1, ALDH18A1, ACOX3, SND1, TCAIM, TPPP, SARM1, CPT1A, SORD, SNCB, PMPCB, ACOT2, SAMM50, DUT, TUSC3, AMACR, TRMU, ARMCX1, BPHL, KIF5B, SLC27A3, SQOR, CTSD, ARG1, DLAT, PGAM5, COQ8B, ATP5PF, MRPL17, AGK, BCKDK, MIGA1, ISCA2, GRN, DNAJC19, TIMM44, PGS1, STOM, PTGES2, RTN4IP1, ASPNAT, NUDT19, ALDH9A1, COASY, PSEN1, IDH3A, GTF3C4, TMX2, ERAL1, FXN, WDR26, SHMT1, MRPS24, DNAJC15, DHODH, IBA57, HSD17B8, PICK1, MAPK10, ATG4D, ALDH3A2, NUBPL, MRPS25, TPP1, DGUOK, IMMP2L, MRPL50, ABCE1, GCH1, GTPBP10, MTHFD2L, LAP3, SPG7, HIBCH, PTRH1, SUCLG2, UQCRFS1, BAD, WASF1, PDSS1, TIMM13, NIPSNAP1, CPOX, NDUFAB1, ATP5PD, NLN, PNPT1, COA6, TMLHE, HPDL, ISCA1, CS, SFXN4, NDUFAF6, SLC25A31, AFG3L2, TFAM, DCAF5, GK, ATG4B, EMC2, CMC1, CCAR2, CHAT, GOLPH3, GLS, DDX28, NMNAT3, NCBP1, MRPL38, ABCD1, NIT2, SLC25A26, COQ5, SLC25A3, HDHD3, PSMB4, MRS2, EEFSEC, HKDC1, GATB, NUDT8, MRPL18, DNAJC30, CYCS, NBR1, MIMS2, PIN4, HSD17B4, LRPPRC, FDX2, MTO1, LPIN1, SSBP1, CRY2, RCC1L, SLC25A25, PUS1, COQ3, SLC25A44, POLG2, COX5A, VPS35, DLD, KLC2, ACSL3, NT5M, RXRA, GADD45GIP1, ADCK2, BAG5, NDUFS4, FASTK, FSIP2, LRRK2, PGRMC1, RRM2B, DNAJC4, HIBADH, SHMT2, NIPSNAP3B, PLGRKT, HARS1, COX11, WARS2, PDE12, SIRT4, FAM162A, DHX36, VARS1, FBXO7, MTOR, TIMM21, MFN1, BAK1, TIMM29, NDUFV3, RAB5IF, ADCK1, PLCD1, HADH, PDE2A, COX16, DCAKD, SLC8A3, RIDA, PRDX2, GOT2, CPT2, NOS1, HTRA2, TMEM11, NADK2, PHYKPL, PPP2R2B, CMPK2, CERK, NENF, MRPS21, VPS13A, PTCD1, FEN1, ABCA9, VDAC3, GSTZ1, IDH1, GMPPB, NOL6, NDUFB7, SLC25A46, RILP, LDHA, HEBP2, MRPL16, PANK2, KLC3, ETFDH, RPL35A, SLC30A9, KANK2, MICU1, LYRM4, MRPL15, MTCH2, MSRB2, ASL, TTC19, BOK, HSDL2, TANGO2, STAT3, ETFA, CHPF, ACOT9, PDHB, GNPAT, ACYP2, METTL13, VAMP8, ECI1, TRMT10C, RMDN3, PMPCA, SLC25A27, LIG1, ATP5IF1, COXFA4, PEX5, SOD2, RHOA, METTL15, MTARC2, NOL3, RAB29, PDP2, TIGAR, OAT, MRPL11, NAXE, TIMM8B, HSPA2, ACSL4, GPAA1, REXO2, SMDT1, ABHD6, TUSC2, DGLUCY, TIMM22, LIPT2, TMEM135, CSHL1, TRAP1, NDUFA8, SIRT1, MSTO1, GLUL, MRPS2, RALBP1, BCL2L1, PTPN1, CARS2, TIMM9, DNAJC11, ECHDC3, GABARAPL1, ARGLU1, WDR81, SIRT2, MRPL3, NARS2, SCO1, ALKBH1, PPIG, SLC25A23, DMAC2, AP2M1, NSUN4, CNP, SUCLA2, CASQ1, AIFM1, ATP5F1D, ACSM3, RAB35, ALDH7A1, RFK, MRPS14, PUS10, TRIT1, SLC25A1, BECN1, MARCHF5, MAPK8, TRMT10B, MRPL46, CPT1C, NEFH, CEND1, CISD2, NDUFA6, SPATA18, ACAD11, TDRKH, ACSF3, TRAFD1, QTRT2, ABCB7, NDUFS8, PTS, BLTP2, COX7A2L, TXN2, SLC27A1, RAB8B, HAP1, AGTPBP1, RAB1B, HAGH, CAPN1, HADHB, MAPK8IP1, DUS2, KARS1, GRAMD4, NDUFB9, ECSIT, BRAF, OXNAD1, ACADM, PRKCD, DMAC2L, ADAP2, CASP8, BLTP1, ALDOC, EARS2, MTRFR, RACK1, EXOG, SDHD, AARS2, NDUFB5, DOK7, POLRMT, LETMD1, DHFR, DBT, TOMM6, PHYHIPL, PRKCE, ECHDC2, ATP5ME, TMEM143, GAPDH, ETFB, YME1L1, SNPH, ABCG2, NDUFA12, CIBAR1, ACOT8, ACP6, UQCC1, PPIF, MRPL40, RNF5, HSPA5, SDSL, MPST, MRPL37, AK2, HSP90AB1, CRAT, DMPK, CLU, MRPL53, NRP1, CWC15, SLC25A42, MDH1, RNF185, AIM2, SLC25A10, COA3, HK2, PPA2, AGPAT5, URI1, HSDL1, COX15, IDH2, QDPR, GPT2, HINT2, DGAT2, EHHADH, UROS, AGPAT4, TATDN3, PECR, MMACHC, CYB5B, CCS, CARD19, AASS, PLA2G6, CROT, AURKAIP1, D2HGDH, OCIAD1, SOD1, COX20, HSPE1, OPA1, AKAP10, ALDH1B1, DECR1, TST, SNAP23, UQCR11, COMTD1, C1QBP, PTCD3, NDUFB6, TERT, AFG2A, TEFM, RMND1, COX7A2, TK2, ATCAY, GTPBP8, USP48, LARS2, AARS1, GPX1, FITM2, SQSTM1, ABCG1, CYC1, MRPL54, MTHFD1L, SDHAF4, SLC1A3, DAP3, TRIAP1, MRPS6, SPIRE1, STARD13, ATP6V1A, SNCA, ATG9A, ABHD4, ECHS1, APP, IDH3G, GPX4, SDHB, CCT7, MMAB, SYNJ2BP, FOXRED1, NUDT2, HS1BP3, LIAS, CYP1B1, ABL1, HMGCL, EMC8, VRK2, SLC25A37, MRM1, GTPBP3, MOAP1, SIRT5, ERBB4, PALLD, ACACB, PHB1, TIMM50, PARS2, TEX10, MYG1, PRELID3B, UQCRC2, FHIT, PDK2, CLIC4, VDAC2, TAFAZZIN, MAIP1, APEX1, ABCD3, ADO, PLA2G15, RAB4B, IDE, PRKACA, NDUFB1, METTL17, PDPN, CRYM, MTX2, L2HGDH, NT5DC3, MRPL33, ENY2, CIAPIN1, GPD1, PXMP2, UQCC2, IRGM, PDP1, HSCB, BNIP3L, BCAT2, EXD2, GSR, ATIC, TMEM126A, SDHA, MRPS17, BAX, SDHC, GLRX, PCCA, PPM1K, SLC25A16, DHRS1, RPS14, MCUB, STXBP1, PLEC, PTPMT1, CHCHD2, TIMM17B, AKAP1, DDAH1, MRPS11, DNM3, NOA1, ETHE1, PLSCR3, HK1, DDX21, DHRS4, ANK2, HSP90AA1, NSUN2, SERAC1, APOO, RPS6KB1, PYCR1, DYNLL1, BCKDHA, HDDC2, MRPS15, SURF1, AUH, TIMMDC1, SLC25A32, CLPB, SULT4A1, NDUFA7, MTERF2, SUPV3L1, AIFM2, CFL1, BCL2L13, HERC2, MRPS27, RMDN2, MRM3, NDUFA3, SPRYD4, TSFM, SCCPDH, NFS1, CYB5R2, OGT, TFAP2C, NDUFS6, SMURF1, MRPL51, MACROD1, SACS, MARS1, ATP6V1E1, PHYH, ACADSB, ABHD5, FKBP10, RDH13, CISD1, NDUFA2, DHX30, CAVIN1, IDH3B, COQ8A, GALC, PRDX1, MICOS13, MRPL28, CHCHD3, MRPS16, NTRK3, HUWE1, ELN, MIMS1, TMEM223, LGALS3, PCBD2, ABHD12, RPS15A, GATC, OXSM, TOMM20, GABBR1, SRC, MFN2, PTGR2, PYCARD, NFU1, CCDC136, FBXL4, MRPL55, NFKB1, MTFR1L, APOOL, IVD, MOBP, MAPK1, TRNT1, NME1, MRPS7, SLC41A3, STARD7, NDUFA5, MPV17L, ACSF2, PRIMPOL, SELENOO, NDUFS2, RAB3D, ARMCX2, GPAM, ARMC10, MARS2, FTH1, PARL, NR4A1, MICU2, ABHD10, PDK1, VAMP1, ETNPPL, NAXD, ABHD11, NDUFA11, BBOX1, MRPL27, ARMCX6, MTX3, MTPAP, ATXN3, MRRF, MAVS, ACOT1, MAOB, AFG1L, TGM2, MCCC1, NUDT9, GRSF1, NDUFB8, MTIF2, SLC25A13, MRPS30, NDUFAF1, PDPR, DCPS, EFHD1, TMEM160, GLDC, CCM2, GLOD4, RAP1GDS1, NACC2, YBEY, FADS1, ALKBH7, OCIAD2, SLC25A24, ABCB8, TXNRD3, RDH14, NDUFB10, ADSS2, LDHD, CPNE3, MSRA, COX18, SLC25A35, SLC44A1, COA7, SLC27A2, ACADS, PRORP, MTIF3, ATP5MC2, SLC25A33, AKR1B10, PTCD2, THG1L, DLST, MTRES1, CTSA, SLC25A15, ATPAF1, HCLS1, CCDC90B, MTFMT, NOCT, SEPTIN4, MRPS34, YARS2, DNAJA3, GCDH, LONP1, COX6C, POLDIP2, UQCC5, GLUD1, BCS1L, SLC25A29, COX6B1, KYAT1, NDUFB2, EPHA4, PLPBP, ABCB6, HMGN5, FASTKD5, LIG3, SLC25A17, CLTC, MDH2, NOL7, PPOX, PARK7, NIPSNAP2, GIT1, MMAA, RAB24, PNPLA8, ACADVL, MRPL21, LETM2, CLPP, REEP1, GLS2, ADSL, ACO1, MTX1, RARS2, PTRH2, PNKD, ECI2, TARS2, SPHKAP, COQ10B, COMT, LRRC10, PFDN2, GUF1, FASTKD4, RPL34, NUDT13, GCAT, DDAH2, RALA, MTHFD1, UCP3, COX4I1, HADHA, BNIP1, THEM4, CTSB, SMIM26, DMD, GPAT2, SIRT3, SLC25A12, IMMT, FIS1, ACSL6, GPD2, CAPN10, LYN, MRPL34, SLC16A1, SLC9A6, SLC35B3, ACSS3, FUNDC2, STOML2, GPN1, METAP1D, MPV17, BCO2, VWA8, FASN, SCP2, RAB11FIP5, PRDX6, MALSU1, FAM110B, MRPS12, ALDH6A1, PPP3CC, COQ9, NME2, NELFB, TXNRD1, ME3, TOMM7, STARD3, MAT2B, MICU3, ALPL, SLC25A14, TMEM70, ADCK5, GLYCTK, HMGA1, PPP3CA, TIMM23, MRPS22, SNN, UQCRQ, SFXN2, HCCS, SUOX, RAF1, ARG2, MRPL14, VAT1, RPL10A, MRPS26, TFB1M, BDNF, CYB5A, RHOT2, VARS2, ISCU, LYPLA1, TSC22D1, TRUB1, MTHFS, ADHFE1, LETM1, MGST3, COX7A1, P4HA1, ADH5, MRPL20, HOGA1, BID, GARS1, MECR, MRPS10, BDH1, AMT, MCCC2, ATP5MG, FKBP8, ARMCX3, NIT1, ATPSCKMT, VPS13C, MIGA2, IFIT3, ME1, ATF2, SDHAF1, FDX1, HIGD1A, MRPL13, MRPL43, AGPS, TMTC1, FOXO3, PDF, QTRT1, KIF1B, MRPL10, MTCH1, TUT1, COX7C, CLPX, TUFM, PRELID3A, IRF3, PSAP, NDUFAF5, MRPL1, MTRF1L, NDUFAF2, SFXN1, BOLA3, DNLZ, NDUFV1, TRAF3IP3, RAB11A, BNIP3, CTU1, HK3, KIFBP, ASAH2, MRPL2, ASS1, USP30, DPYSL2, CHCHD10, ACAT2, DIP2A, NDUFAF3, DCAF8, MAP2K2, MAPK9, MPC2, UFL1, BRINP3, NIF3L1, ALDH1L1, SFXN5, YKT6, PKM, DHX32, GJA1, VDAC1, HSPD1, TIMM10, MCUR1, PLAAT3, NRGN, PRNP, UXS1, COX6A1, MCEE, ACBD3, ACAD8, PPP1CC, STK11, PPM1H, MRPL9, SLC22A4, SLC35F6, DBI, HARS2, CLYBL, MAOA, YWHAE, AGXT2, CSDE1, GDAP1, ARL2BP, RMDN1, TAMM41, TMEM65, MRPL42, MRPL39, BRI3BP, CRYAB, PPP6C, RARS1, COX17, DAO, ATP5F1B, ABCB10, TOMM40, FAHD2A, NDFIP2, ZFYVE1, SLC44A2, SLC25A5, HSD17B10, LACTB, TIMCC, PDK3, TAX1BP1, PI4K2A, METTL9, HEATR1, SRGAP2, ATP5MK, CERT1, NME3, ANKRD37, ARL2, NDUFS5, MTFP1, MRPL45, MRPS9, ACSL1, MMUT, IDI1, ALDH2, MIX23, ZNFX1, NDUFA13, SLC25A45, ABAT, NDUFB11, ATP5PB, UQCC4, PRKN, GFER, MAP2K1, QRSL1, DMAC1, PAM16, UBA1, PISD, CNR1, PRDX3, TACO1, OGDH, RAB32, SARDH, NDUFA10, CKB, MRPL30, CBR4, SOX10, OGDHL, TOMM5, PRSS35, TOMM40L, ACO2, LYRM7, CHCHD4, PITRM1, PACS2, SLC25A20, CHDH, ACAT1, WWOX, TRUB2, GHITM, S100A1, ACAD9, ARMC1, DNAJA1, TMBIM6, MRPS28, FKBP4, TH, UQCRB, UQCR10, DARS2, AKT1, AGO2, MRPL41, PDHX, MIEF1, TARDBP, FDXR, PDHA1, FUNDC1, SDHAF2, PAK5, GLRX2, SLC25A11, ME2, ABCF2, ABCD2, DDX1, ATP5MF, TFB2M, COQ7, SPR, NARS1, MPO, TRMT5, ARID4B, BCL2L2, CDK5RAP1, MRPL23, PI4KB, ACAD10, GFM1, MPC1, GSTP1, MTRF1, PEBP1, MIPEP, UQCC3, PTGR3, SLC25A36, SUGCT, DCTN6, COQ4, VPS25, SARS1, CFAP410, GM2A, AIFM3, MFF, HSPA9, RHOT1, SPART, IARS2, LDHB, CTPS2, ACSL5, CDK1, ACOX1, ECH1, TRAF3, MRPL22, HAX1, SCO2, ALDH5A1, COX5B, AK4, ARAF, NAPG, DNAJC27, MAPK14, IREB2, NDUFB3, PEX11B, MAPK3, OXR1, TOMM34, PPTC7, GSTK1, ZDHHC8, MGST1, GATM, SLC3A1, ACAA2, ATPAF2

Column: 41467_2025_63119_MOESM11_ESM.xlsx-Figure_3_a-Unnamed_24
Genes (12): UNC80, CACNA1I, GRIK2, GRIA4, GRIK5, SCN1B, SCN3B, SCN8A, SCN4B, SCN2A, GRIK3, SCN1A

Column: 41467_2025_63119_MOESM11_ESM.xlsx-Figure_3_a-Unnamed_40
Genes (64): HCN4, KCNAB2, HCN1, KCNIP4, ABCC8, KCNV2, KCNIP1, KCNC3, KCNC1, GRIK1, HCN2, KCNIP2, SUMO1, KCND2, KCNQ2, KCNK1, AKAP9, STX1A, SNAP25, GRIK4, KCNQ3, CALM3, AMIGO1, KCNC2, DPP10, GRIK2, HCN3, KCNA4, KCNQ5, SLC5A3, GRIA4, KCNH2, KCNK4, KCNAB1, KCNK2, GRIK5, KCNJ3, KCNB1, KCNB2, KCND3, KCNMA1, KCNA3, KCNAB3, VAMP2, KCNMB4, DLG4, ABCC9, GRIK3, DPP6, DLG2, KCNA6, KCND1, ABCB8, KCNJ11, KCNH1, KCNA2, KCNC4, CTTN, PDE4D, KCNA1, KCNJ2, KCNIP3, CNTNAP2, CCDC51

Column: 41467_2025_63119_MOESM11_ESM.xlsx-Figure_3_a-Unnamed_56
Genes (39): CACNB4, MCUB, PDE4D, CACNA2D2, CACNB3, SMDT1, CACNA1A, PTPA, RYR2, MICU3, CACNG8, CACHD1, PKD1, FKBP1B, CACNB1, PKD2L1, MCU, RYR1, CACNB2, CACNG2, AKAP6, MICU1, PDE4B, CACNA1E, TRPC5, TRPC4, SESTD1, CALM3, CACNA2D3, CACNA1C, TRDN, CACNA1H, RYR3, CACNA1D, CACNA1B, CACNA2D1, HSPA2, MICU2, CACNG4

Column: 41467_2025_63119_MOESM11_ESM.xlsx-Figure_3_a-Unnamed_72
Genes (77): ADRB2, EDNRA, GRM6, GABRB1, ADGRG1, CNR1, GPR151, GABBR2, S1PR5, GRM5, NPY2R, HTR1F, HTR2A, PPARD, GRM4, OXTR, ADGRB2, FZD2, S1PR1, GPR62, GNRHR, TRHR, ADCYAP1R1, HRH1, ADGRG4, SSTR3, ADGRB1, ADRA2A, HCRTR2, GRM1, RXFP1, ADGRF5, ADGRE5, FZD3, CELSR2, SPHK2, ADGRL1, GRIK3, GPR37, GPR162, CASR, GABBR1, GRM3, NTSR2, AVPR1A, GPR179, CHRM3, ADGRB3, P2RY12, GPR22, NMBR, NPR3, GPR26, DRD1, GPR68, MC2R, CHRM2, EDNRB, CHRM4, ADGRA1, GPR158, GPR161, GPR45, GRM2, HTR1B, HTR1A, ADGRL3, ADRA2C, CMKLR1, INPP5K, LPAR1, ADGRL2, GPRC5B, GRM7, CHRM1, GRM8, GPR37L1

Column: 41467_2025_63119_MOESM11_ESM.xlsx-Figure_6e-Unnamed_26
Genes (932): RIMS1, FRMPD3, TIMM29, PSMB3, TXNL1, KIT, GNAQ, DENR, CNOT1, ALCAM, SPEG, PRG4, LRP1, GIPC1, DPP3, ATP6V0D1, AP1S1, HNRNPC, ARC, PFKL, COPS8, SCLT1, CPNE1, PIN1, ARHGAP12, TPD52, NBEA, MYRIP, SLC25A44, RPL17, PCDHGC5, RAB11FIP5, UCHL3, COL14A1, CLUH, UBA5, MAGED1, PACSIN1, PPIA, KCND2, EIF4E, AP3M2, ZFYVE1, DNAJB5, PPFIA4, GNA11, USP32, ATG5, NEO1, GABRA3, MYO10, AHCY, LASP1, YWHAE, SYAP1, TANC2, H1-2, KIFAP3, GRIN2B, EXOC1, PSMB2, ACSF3, GPI, AKR1A1, NME2, SNRPA, GPD1, SEC62, ARF5, TSC22D1, BOLA1, SNX12, UQCRB, BCAT1, PMM1, OPCML, MICAL3, CALM3, SEPTIN3, VTA1, EXOC6B, CSNK1A1, F5, SUDS3, CHMP5, CELSR2, HNRNPL, AGO2, AHNAK, INPP1, CLU, GRIA2, SLC17A7, ARHGAP23, TBC1D17, YKT6, ADH5, YWHAB, SPART, NLGN3, KCTD16, AKR1E2, HSP90AA1, CAPZA2, CSE1L, STUM, RIN1, MRPS17, HNRNPM, DHX9, OTUB1, MATR3, VPS33B, THBS1, KRAS, NAV1, GABRG2, MAP2, RAB12, AKT1S1, BSG, PPM1E, HOMER2, AGAP3, DPP6, PPOX, PSD, BCL2L13, ZFC3H1, PMM2, TPM1, PURG, ERGIC1, RABL6, UBR4, GRIN1, OSBP, MARK4, PDCD10, STRN3, PTRHD1, HECTD4, VPS4A, PDCD6, CAND1, RAB33B, RPS6KA3, MARS1, CCT6A, MTUS2, NEDD8, TWF2, SUGT1, CDKL5, GNAI1, ADGRL3, COPS4, ADAP1, UBA6, ARPC5L, ARCN1, DNAJC5, SPTBN2, GSTO1, SIPA1L3, UBE2M, CD47, CACNG8, SCRN3, DUSP3, ADGRL1, COPS2, KIF5C, WDR77, GPR162, PCDH1, SF3A1, ARPC4, PFN2, GSR, ANKS1B, APOB, TMX3, RUVBL1, GSTP1, SHISA7, ALDH1B1, TRIM2, IAH1, GUCY1A2, STK24, BANF1, CCDC124, MAT2A, PHYHIP, PRR7, ALG2, FKBP1A, VTI1A, NAP1L1, CAMSAP2, PEBP1, PAG1, NLGN2, ATP6V1E1, AP2A2, FAM171A2, RSPRY1, NSF, COL18A1, VIPAS39, PSMA3, ATP5MK, SRR, VPS53, THY1, SIRPA, SLC25A5, CCT2, GRM7, OSCP1, DDT, RAB8B, NDUFB10, PPP1R12C, UFD1, HSD17B12, RRAGA, GLO1, KIF5B, SEC31A, AP2M1, NLRX1, ETF1, TAOK1, HOMER1, NME1, RAB3IP, CARMIL2, LIN7B, RAB1A, MYH9, APLP1, ENO2, DIAPH1, LDHA, SEL1L, F13A1, ASAP2, MAPK1, MACF1, SHANK3, IDE, ELFN2, SEPTIN9, PEA15, SEPTIN5, ISYNA1, PRKCA, GPD2, AGER, GGCT, AP1G1, CLVS1, AAMDC, UFM1, RALGAPA1, F8A1, TIPRL, SYT7, YWHAZ, SAR1A, BAX, COX4I1, PTK2, TUBB2B, NCEH1, MAPRE1, TENM2, TRAPPC3, CRK, PPP5C, TKT, CDC42, ME3, SCAMP5, DGKB, ARFGAP2, CDH11, XPO7, PSMB7, PTGES3, RPL36A, PLPBP, CADM1, RAB27B, XPO1, DCUN1D1, SCAI, TXN, ATP6V1A, PEX5L, TMSB4X, PPP3R1, DOCK7, POLR3F, RAB17, YWHAG, GRM5, ADSL, HCN1, SHANK1, GNAZ, EIPR1, DDB1, GATD1, NDRG4, CSNK2B, APMAP, OSBPL2, USP5, EPHA5, EHD2, DSTN, ARHGAP32, NDRG1, BCR, BPGM, FSD1L, MAPRE3, PRKCB, GGPS1, CD34, TPM3, SIRT5, DYNLL1, OTUD6B, PPP1R9B, CLTA, VPS26B, BCL2L1, RAPH1, PDE1A, COPS3, SLC6A17, LMTK2, TIPE3, LTA4H, ALS2, DYNLL2, FGF12, MTPN, UBE2N, RAB11B, GNB1, CRYM, PRKCG, PPP3CA, GMPPA, NIPSNAP1, KPNB1, IMPACT, RAP2C, ADO, NAP1L4, DCLK2, PFN1, SKP1, VCL, ARHGAP44, YWHAQ, CTNNA2, IQGAP2, TARS3, MYL6, NACA, LMNA, CTBP1, PPID, AGFG1, SACS, GOLGA7B, TBC1D15, SH3GL2, RAP2A, NOS1, HNRNPA0, SPTBN1, LNPK, SPTB, H1-0, GNAS, GPM6A, RAN, RAB11FIP2, DNAJA4, CRIP2, SORL1, MDP1, CAB39, MYH10, BAG2, NPEPPS, PLCH1, FLII, ACTR3, ENO3, PHACTR1, PHF24, PSMB1, HEBP1, CHMP2A, PPP1R12A, PPP1R7, NT5C, MT-ND5, UBXN4, RAC1, HUWE1, ADK, KCNMA1, POGLUT1, SLK, STX7, ARMC8, DAB2IP, COPS6, NDUFA5, NSFL1C, SIPA1L1, EMB, PDK1, GABRB2, FTH1, DMWD, LXN, PAFAH1B2, SNRPD3, CPNE8, GPX4, PPP3CB, SCCPDH, BLTP3B, CADPS2, ATP1B1, CCT8, TRIQK, TAMM41, SYT2, NPTN, AMPD2, CASK, GDI1, ATP5F1D, SLC25A1, MRPL39, DLGAP4, HAL, CSNK2A1, TIMP2, SIDT1, ENAH, REXO2, EEF1A2, ENO1, EXOC7, CSTB, UBA1, CPE, GNG12, CUL5, RABGAP1, PITPNA, EPHB3, TRAPPC11, BRAF, TRIO, DLGAP3, FIS1, CHORDC1, EPS15L1, GSTZ1, AGPS, RWDD1, ARHGAP26, UBE2L3, CYTH3, CUL2, RLN3, HDGFL3, ICAM5, ADGRB2, VPS13C, SMPD3, SLC29A2, DOCK4, APRT, SYNJ2BP, GMPPB, TUBB6, SCO1, ARFGEF1, ITFG1, PEX19, VAT1L, ENTREP2, PDXP, CAPNS1, TPT1, PSMA6, VPS36, IST1, PCMT1, FAM13C, SIK3, ILF3, HGS, ELOB, DMTN, COL12A1, ACTR1B, EXOC2, MAGI2, NUMBL, ADGRB3, ITPR1, TBCE, MAL2, HSPA4, SCN2A, RAP2B, LSAMP, TMEM163, CPNE6, CDK5, PPM1F, PPAT, CAPN7, CFL1, IGSF9B, ENSA, NTRK2, PPP1CA, NCK2, PLAA, AKR1B1, IBA57, RAB9B, XKR4, AKAP5, PGAM1, NDUFB9, BEGAIN, LRRC8A, DDI2, EFHD2, CACNA2D2, OGT, NHLRC2, ACP1, CAP2, MTFP1, ADCY8, PLGRKT, FKBP5, SEC11A, HACE1, SLC8A1, SNAP29, DYNLRB1, CCT5, HSPA12A, VPS33A, GSDME, SPTAN1, EML6, VPS35, PDIA5, STIP1, SELENBP1, RP2, EIF2S1, RABGGTB, NCS1, ETHE1, RALBP1, USP19, S1PR1, MYL12B, MAP2K1, KIAA1549, CNKSR2, RAB5C, CORO7, NUDT3, S100A16, PPP1CC, GATC, CAP1, GNG13, CACNA2D3, NRGN, FCSK, HINT1, SYT17, GIT1, NDUFB1, ATP5MJ, GSK3A, ANKFY1, TNPO2, ITSN2, PRNP, NDEL1, OCIAD2, KCNC2, DTNA, ARPC1A, ERC2, PODXL2, FN1, RALA, PTPN23, DLG4, CFAP36, DLGAP1, PDPK1, FLOT2, FLNA, MRPL18, SEPTIN8, C12orf57, CPNE3, LANCL1, TTC9, SLF2, ASNS, EFNB1, FAM81A, SPAST, BPNT1, PEX14, GAA, COTL1, UBE3C, EXOC5, MAN2C1, NUTF2, CCT4, FKBPL, CNTN1, SRGAP2, LZTS3, ACTR1A, HIBADH, NIT2, PPFIA3, SPATA2, PPP1CB, PAFAH1B3, GPD1L, NRBP1, HPCAL4, ATP2B1, PPP2R2A, AIMP1, GCLC, GRIN2A, WASL, NYAP1, FHL1, GFOD1, VIP, TAMALIN, CTNND2, ABL2, ADSS2, ATP6V0A1, CALCOCO1, COX7C, NMRAL1, DYNC1LI1, EIF4G1, LRRFIP1, GMPR2, ACTR2, NAV3, UPRT, TALDO1, VPS52, SERPINE2, HSD17B11, ZNF365, PCLO, SLC25A11, NFASC, MAP7D2, SHANK2, ITPKA, DLGAP2, NAPG, CUL3, RAB4A, ACTR10, AKR7A2, ACOX1, CYLD, PGLS, ATP1A3, TENM3, MRPS35, IMPA1, KSR1, ARFGAP3, WDR20, CTNNB1, CHMP6, STX1A, ATXN2L, ACTN1, MAP2K2, QDPR, PSMA1, RARS1, CORO1A, WFS1, NIF3L1, EFL1, LRRC7, PSD3, CMTM4, MIF, WDR48, TSC1, GABARAPL2, HNRNPA1, UBE2V2, UQCR10, ADD2, PSMA7, DYNC1I1, CCT3, GRIA3, ARHGAP1, KIF17, C2CD5, AIDA, EEFSEC, CTTNBP2, TMEM126A, COX7A2, CDC37, ACAP2, C11orf68, DBN1, ENOPH1, CHMP7, RABEP1, SBDS, SYNGAP1, CACNB2, NOL3, GSN, CNTFR, UBQLN2, UNC5A, AP2B1, PLPPR2, TIMM10B, CNTNAP4, SHROOM2, RGS14, ATP6V1D, PTPA, UBXN6, GABRA1, ITM2B, PLD3, FDX2, ARPC3, PCYT2, SNF8, NCAM1, ADAMTSL5, CAMKK2, PSMD2, NTNG1, ANXA1, PGM1, TPH2, PPP2R5C, RASAL1, COPS5, NDUFA11, MARK3, PGK1, MYO18A, CAMKV, HEXB, KPNA6, BCL11A, NSMF, LANCL2, ME1, GNB5, ANXA3, IQSEC2, CACNB1, PDCD5, NGEF, DNM1, ARAF, PLCH2, UQCC4, KPNA4, EXOC4, RNPEP, DACT3, NLGN1, PCNP, RTN3, NTM, PLCL1, ACTR3B, KALRN, AMIGO1, WIPF3, RAB14, DDN, NUDT2, HKDC1, PSMA5, LYPLA1, ARHGEF2, LRRC4C, FH, ATP1A4, PSMD13, RALB, PITHD1, OMG, CAPN5, MLYCD, TXN2, DPYSL3, RAB39B, GABARAPL1, NF1, PPP2R5E, MTX1, CCT7, ARPC5, ATP6V0C, BECN1, MAP4, STAMBP, GUCY1B1, PIP5K1C, PTP4A1, DNAL1, GNG10, SLC20A2, MARK1, BAIAP2, PDE2A, DCTN3, GMPR, PRPSAP2, HP1BP3, OXSR1, KIF3B, DCTN1, UBXN2B, KLC4, WDR1, OLA1, SELENOO, PSMD1, ESD, SMIM20, ATP6AP2, DLG2, TMEM65, DGKZ, RUVBL2, ROCK2, PTGES2, PALMD, TBCK, GRIA1, DDOST, ARL15, TXNRD1, PPA1, GMPS, PCYOX1, COPS7A, SLC35F3, MRPS30, DDX19A, MARK2, RNF214, CADPS, VPS50, VPS25, NARS1, ATP6V1F, MPRIP, TMED10, DAD1, IDH1, SRP68, SELENOM, GNAO1, RPS15A, SPR, CC2D1A, VPS29, CYP46A1, MYH4, SLITRK5, ARPC2, XPNPEP1, REEP1, NEFH, PSMB4, GSTA4, ELAVL3, TMOD2, PRRC2C, SH3GLB1, GAPDH

Column: 41467_2025_63119_MOESM11_ESM.xlsx-Figure_6e-Unnamed_34
Genes (1120): TUBA1A, SLMAP, FASN, PHB2, NCALD, PRPS1, EXOC3, DST, HSPE1, PRKAG2, COPB2, LLGL1, CTSD, DHX30, OPA1, NDUFA10, FAM234A, LZTFL1, UNC13A, YJEFN3, EIF1, AP3D1, NAPA, PITPNM1, MSRB2, HSPA9, MFN2, DNAJA2, CCDC51, TUSC2, COQ7, GGA3, ASTN1, CPT1C, HSPA5, AKT3, TIGAR, SH3GL3, TRIM9, ARL3, STRADA, MAEA, EPHX1, KIFBP, IMPDH2, ENDOD1, WIPI2, TAGLN3, EIF5B, AARS2, RASA3, MCTP1, PSMC3, GABBR1, OGDH, REPS2, DNAJA1, SNX4, SDF2L1, SNX2, GABBR2, ODR4, UBL3, WDR7, PEX11B, AMPD2, ATP6V0A1, EPN1, PGAM5, MAP1A, LGI2, SLC38A3, BRSK2, ARMC6, CASKIN1, RAB3A, APC, AMER2, FYN, HK1, MATK, ANO3, NISCH, ATP6V1B2, CYFIP1, PPFIA2, MAP4K2, CNTNAP2, UBL4A, ACSS2, RIMBP2, REM2, CLPX, PSMC6, EPHA7, ARFGAP1, GSPT2, ABCB8, ARFGEF2, CDC42BPA, SLC12A2, NT5M, STMN3, EPS8, PSMD5, USP15, SYN1, SLC16A1, CORO2B, STXBP1, CHM, GTF3C2, CACNA1B, CCDC6, ATP6V1G1, RNF11, RPS25, PDPR, FKBP1B, CLINT1, LARP1, NDUFAF3, NAPEPLD, PPP1R2, EIF4G2, ARHGEF6, HOOK3, IQSEC3, PDK3, STIM2, OCIAD1, TPRG1L, POLDIP2, ARVCF, PSPH, PLCL2, TIMM10, HSPH1, ATP5F1C, EMC4, PTPRS, KCNC1, MFSD6, RHEB, ARHGEF11, ANXA7, SDR39U1, VPS18, PLCD1, CRYAB, SETD7, SLC3A2, EHD3, FDPS, SDHC, BCAS1, TRMU, ARPC1B, MTMR7, COQ6, RIMS1, EXOC8, SYNGR1, NAMPT, NCOA7, GBA2, CDK14, CLASP2, MTCH1, TERF2, CLIP2, MYADM, EIF4G3, RPH3A, CACNA1A, HPCAL1, TXNDC9, ATP5MF, TSC2, JAKMIP2, PPP6R3, KCNQ2, MYCBP2, DIS3L2, NDUFB8, NRXN3, RPS9, DCTN2, PPM1A, AKAP12, DDHD2, TIMM9, PHKG1, TIAL1, NDUFA9, EIF5A, DPY30, HARS1, EPN2, TRAPPC8, SAMM50, ELMO2, ARHGEF17, CLYBL, PDE4D, PANK2, CCDC28A, MAP4K5, DARS2, UQCC2, TMCC1, RPTOR, PRDX3, YARS1, BCAP29, TPM3, LYPLA2, CIAPIN1, ADCY9, FAM114A2, CAMSAP3, PEAK1, AGFG2, COX6A1, DDX3X, MRPL46, MRPL50, FXR1, PTPN11, SYN2, MRPL45, STOML2, LRFN5, DNAJB2, AK4, HAX1, HOMER3, PAFAH1B1, BPNT1, CAMKK1, VAMP7, DMXL1, KCTD12, CADM3, SGIP1, AAK1, BCAS3, TBC1D9B, LYSMD2, UBTD2, DGKG, ECSIT, F3, SYT3, OSTF1, NAPB, LRRC8D, HABP4, MRPL33, AKR1B10, TMEFF1, SDCBP, KCNIP2, INPP5F, REEP5, PGM2L1, PPP2R2D, CSDE1, UBFD1, GPC1, CYTH1, ABHD6, AMOT, RELCH, ATP5F1B, CNTN2, HSD17B10, GRB2, OSBPL1A, TDRKH, RAB7A, CHMP2B, MTFMT, NUDCD3, MAP2K2, GPRIN3, ATAT1, APP, ITCH, UQCRQ, EEF2, CUL1, EPM2AIP1, PLCG1, COQ8A, PCBP2, GAPVD1, SARM1, AGK, SH3PXD2A, SLC25A46, SLC24A2, MTX1, TMEM11, NECAB2, SHISA6, NDUFC2, PPME1, HDAC6, CDV3, TUBB, SRP54, ARHGAP39, RBX1, PRRT3, PNPT1, PREPL, FECH, SLC25A42, TTC9B, CPNE7, BIN1, SCAMP1, PHACTR3, TTC1, COPB1, RIMS2, GRIP2, EHD1, CYB5A, DRG2, ITM2C, ENDOG, GDPD1, SARS2, OPHN1, PKP2, DNAJC7, EPHB2, GRIPAP1, TOLLIP, DARS1, SYNRG, RAB6B, TOMM6, CHN1, GMFB, TACC2, LINGO1, PFDN2, IMMT, RAP1A, EIF2B3, AP3B2, GABRB1, WASF1, SNAP25, FADS2, ACOT2, KLC1, PSMD14, DNAJB12, STRAP, AHCYL2, MIB1, TECPR1, CLCN3, SCFD1, RPL7A, WBP2, MRPS15, CYC1, ECHDC2, LRRC8C, TNR, GAD1, SEC14L2, SMS, PRMT5, NECTIN1, PISD, ARHGAP35, TRAF3, NUDT5, SCAMP4, MPP3, ARF6, USP24, DNM1, RAB21, ATL1, TMX1, AK3, TESC, RAB30, TNFRSF21, ARHGAP21, SBF1, NDUFA13, TMX2, ATAD1, BRK1, INPP4A, YWHAH, PIKFYVE, MAGI3, NUCB1, AVL9, SMCR8, COQ9, SNCA, WDR41, MAPK10, EEF1G, GET3, CMC1, PMPCA, VCPIP1, ATXN10, STK4, HIP1, MEAK7, PPP2R5C, NMT2, PLXNA1, MINDY1, CMPK2, RRAGD, GOLGA3, ANK1, CYTH2, IRS2, STK39, HPCA, FASTKD4, DNAJC19, ACTBL2, SLC7A8, EMC2, RRBP1, KIF2A, CARHSP1, STXBP5L, KLC2, CLSTN1, KCNAB2, CX3CL1, CAPN1, COX5B, PSMD9, CAMLG, AIP, NDUFV1, MINK1, MTHFD1L, ABCF2, IARS1, CKAP5, ATP1B3, MIEF1, ZC2HC1A, MICU3, CBR4, FBXO6, ARMCX3, SNX7, ATP8A1, CYB5B, PSMD11, COX5A, DAAM1, SRI, ATG9A, PCYOX1L, KIF1B, ZZEF1, CDK16, DMXL2, TF, GRIN1, ST13, YME1L1, SLC12A6, RNF14, ARL8A, ACTN2, BLOC1S2, PRKAA1, CAPZB, EIF4A2, KIF1A, SEC61A1, TTYH1, DPP9, COQ5, MAP2K4, MCU, RAB3GAP2, PLEKHA6, OLFM1, ZDHHC8, GRIA4, SNX6, CAMK4, CYB5R1, GDI2, MAP4K3, RFX5, RPL13A, PELO, CLASP1, CYRIB, EIF3B, RPL10, RHOA, PTPN9, RPN2, FMN2, SNTA1, SLC25A4, SPATA2L, COMTD1, ARL1, MGLL, ATP5MG, KCNJ10, MRPL28, GLS, LRPPRC, PYGB, SNAP91, MICU1, PEX5, LRRC4B, WDR44, WDR47, PRICKLE2, PRRC2A, HSPA13, AP3S1, ISCA1, P2RX7, ABHD3, ABCE1, MTMR1, CSNK1D, MACROD2, MLEC, PARS2, WDR37, OSBPL8, PDHB, TECR, SLC25A18, ACSL1, NDUFA12, PDCD6IP, EPB41L1, ACSL4, IQSEC1, TTLL12, TUBB3, TOM1L2, GNAI3, RPL31, SYNE2, KPNA3, TANC1, SLC4A3, ASPSCR1, TRPV2, SCN2A, SH3BGRL, CCZ1, RAB18, PFDN5, TFG, CRTAC1, RAB33A, SCN2B, CHMP1A, NDUFA2, FAM131B, CPLX3, YTHDC2, RABGAP1L, PTK2B, DBI, MAST3, ABHD11, TMX4, ELP4, MAP6D1, PRKCE, CIT, GRM1, CACYBP, CPNE4, IGSF8, PSMC4, TRAPPC6B, CHP1, LAMTOR4, ABR, GNG4, VAMP4, LAMTOR1, SPIRE1, DCAF7, TBC1D8B, SRPK2, RAB5B, RPL34, CRYZL1, PSMD12, GRK2, ELFN1, CHL1, GABRA5, PRRT1, HSPA1L, AK5, RPL38, ATP9A, SLC30A9, SNPH, MRPS31, ANO8, SNX30, PLA2G6, PDE12, SYP, PNPO, ERBB4, RTN4IP1, APPL1, DCC, CHCHD6, SNCG, PDHA1, GPR37L1, NDUFB4, SYNPR, EXOG, MAP1B, FARSB, AMPH, APOOL, GCLM, PCK2, RAB35, PAM16, PFDN1, SLC6A7, VCAN, SORT1, NOMO1, GFM1, CORO2A, WDR20, SPECC1, ATG3, LYPLAL1, RASA1, NDUFAF2, AGPAT5, CHCHD2, UBE2O, MAPT, CPT2, AP1B1, SRPRB, SNAP47, STUB1, SYT2, RHOB, INPP5J, KCTD4, LRRC8B, CRTC1, FMNL1, DOCK9, SRC, SEMA4A, GRPEL1, DYNC1I2, TOMM34, NDUFB5, ERMP1, PRUNE2, DLAT, TAX1BP1, PRAF2, SNX1, PGM3, WDFY3, NDUFB6, PPP6C, TUBA8, ABHD17A, TUBB1, KPNA1, TSEN34, GAD2, EPHX2, NRP2, TTC39C, IRGQ, ARL8B, CACNB3, ACBD5, AARSD1, PHLDB1, FBXL16, IPO7, RIMOC1, NDUFB11, DIRAS2, GSK3B, SERPINB6, TUBAL3, MIA3, SLC7A9, PPP2R5A, TPPP3, PI4K2A, FKBP8, AHSA1, PICK1, PSMD6, BLTP1, AP3M1, MRPL37, NCAN, SLC27A4, PCBP1, ANXA11, SLC4A4, NIPSNAP3B, CCDC93, DNAJC16, SLC25A10, TIMM8B, DNAH17, EIF4H, KATNB1, ERP29, SLC25A44, DNAJC10, ANK2, TRABD, CLIP1, PSMD3, RCAN1, TTC19, DNAJC6, PPM1H, RAB6A, CAMK2A, MIB2, SEPTIN4, MT-CO2, MIMS1, VPS45, ATG16L1, HACD3, WDR91, RUFY3, ROBO1, LYST, SLC25A12, RAB1B, MRPL15, VAMP1, FNBP1, DNM2, MAP1LC3B, PGBD5, CARM1, NUDCD2, NTRK3, SNTB2, TMEM263, PDHX, PMCH, MTMR12, ZFAND2B, EIF3F, GNG3, RTN4, CHCHD3, BTBD8, GDAP1L1, HCN2, MRPS7, USP7, SSR1, OCRL, PPP1R14C, PPP2R1A, ADGRB1, COX7A2L, APBB1, SOS1, NUBPL, VDAC3, LCLAT1, CNTNAP1, STK25, SLC7A14, SDHB, HECTD3, S100A13, NDUFAF4, BSN, NRBF2, ABHD12, EML2, SCO2, CUTA, NT5DC3, CPOX, TARS2, IPO5, IDH3A, TIMM50, ECHDC1, UBAP2L, NUDC, PHB1, ELP1, TBC1D10B, UQCRFS1, MTMR6, PSME1, ACTN4, GRIP1, USP9X, EEF1E1, NRP1, WASHC1, MTOR, CADM4, PRXL2B, RAB2A, NUDT9, NDUFS5, ESYT2, MTCL3, CEP170B, SCN8A, STX17, GLRX3, CAMK1D, PTPRB, MTAP, ARFGEF3, KCNC3, RAB15, NYAP2, ABRAXAS2, RPL14, TNS3, BAG4, RPL6, FRMD4A, HTT, VPS39, CLCN6, AP1M1, GYG1, RAPGEF2, MRS2, NCKAP1, NHERF2, ABLIM1, RAB3GAP1, TRAPPC12, CSNK2A2, ATP6V1C1, CAMK2B, RAP1B, SARS1, SNX5, SEC23A, MADD, USO1, PNPLA8, CADPS, REPS1, ARFIP2, DIP2A, NPTXR, VPS51, EFR3B, ACBD6, L1CAM, SLC32A1, PBDC1, CHGB, ISLR2, ATP12A, GPHN, PIP4K2C, RPL8, LETMD1, LUZP1, MRPL58, ATP5PB, AUH, WARS1, MMAA, ATP6V1H, GTF2I, TMUB1, ALDH3A2, ACAD8, CCS, ANK3, PLCB1, ACO1, RABEP2, NDUFA8, ELOC, UQCRC2, GUK1, ATP5PD, TUBA4A, CHMP4B, MRPS22, NCDN, ASL, FARSA, PLXNA4, ALDH18A1, CD200, MRRF, DPYSL2, PRKAR2A, TRIM3, CUEDC2, SNN, SLC25A22, ECI2, ADCY5, TIMM13, PLEKHA1, NDUFS2, TRHDE, VAC14, RPL35, RAP1GDS1, PRRT2, ME2, SAR1B, DMAC2L, SPARCL1, CALU, ICA1, CCDC22, RIDA, RAB5A, HSPA8, MARS2, GSTM5, LRRC47, NDUFS3, SYT12, MAPRE2, HINT2, CCDC177, PALM2AKAP2, TENM4, INF2, RAB4B, EPHA4, SLIRP, ABI1, ACOT9, VAMP2, CTPS1, QKI, NCKIPSD, BDH1, GNA14, CELF1, USP31, MRI1, ATP1B2, CDC50A, SCAMP3, TRAPPC4, AMT, EPB41L3, TMEM9, RAB10, SACM1L, ROGDI, GLTP, ATP6V1G2, ACOT7, PAK1, BOLA2, NKIRAS1, PICALM, EIF5, RCN2, ABI2, ATG2B, NAA30, GAK, NGLY1, SPCS2, LYRM7, JPT1, STX12, DIP2B, QRSL1, TUBB2A, ABCF1, MTMR2, CLTC, RALGAPB, VPS11, OSBPL6, ISCU, OGA, PYM1, ARIH1, TBK1, SPG7, HDLBP, SLC25A27, BRSK1, TRIM32, SMIM8, FAF1, GPM6B, XRN1, CBS, PDK2, MAP1LC3A, NDUFS8, NDUFB7, ATP2C1, ARF4, TFRC, RNH1, CLCN4, BRINP1, PLPPR3, ADD3, MTX3, GPS1, DDHD1, ACACA, BNIP3, NDUFB3, TPPP, DYNC1H1, FRY, CARMIL1, THOP1, BCAN, EIF3L, GK, RUNDC3A, AHCYL1, NPTX1, SYNJ1, FUNDC1, NDUFA6, CADM2, ACLY, RAC3, CNR1, CYFIP2, LRRC59, UBE3A, PYCR2, PITPNB, CLMN, NDUFS7, BASP1, PRKCA, DHRS1, INPP5A, DPP6, MSRA, SV2B, OXA1L, PMPCB, SRGAP3, CNNM3, MAST1, MTX2, CISD3, GAREM1, UBQLN1, CDS2, MRPL48, ATP2B3, ADAM11, PRKAA2, TLN2, STXBP5, ERO1A, GNL1, ADPRH, SFXN3, NDRG4, DYNC1LI2, OXSM, COX6B1, CTSB, NDRG3, ARHGDIA, FUNDC2, CCDC43, CLVS2
